Paper: PMC7489617
Source: Rummagene, which extracts columns of genes from supplementary tables. Genes are given as human symbols even where the study used another organism, and not in the table's order.

Column: gox-8-e3032.nxml--Group
Caption: Craniofacial CT data of **1**  Details of Age GroupsG1G2G3G4G5G6
Genes (5): BAG6 C6orf47 PRB3 CLIC1 GPANK1
